Source: Rummagene, which extracts columns of genes from supplementary tables. Genes are given as human symbols even where the study used another organism, and not in the table's order.

Genes (9): ACAT1, ELAC2, GLOD4, NBR1, NDUFS6, NOA1, PCBD2, PUS1, SFXN5
Column: fgene-16-1609933.nxml-TABLE_2-Outcome_gene_tier

Genes (12): ACAT1, DCXR, ELAC2, GLOD4, MRPL24, NBR1, NDUFS6, NOA1, PCBD2, PUS1, SFXN5, TRMU
Column: Table3.docx-0-Outcome_Gene_Tier_1

Genes (966): AARS2, AASS, ABAT, ABCB10, ABCB6, ABCB8, ABCD2, ABCD3, ABHD10, ABHD11, ACAA1, ACAA2, ACACB, ACAD10, ACAD8, ACAD9, ACADM, ACADS, ACADSB, ACADVL, ACAT1, ACCS, ACLY, ACO2, ACOT11, ACOT13, ACOT2, ACOT7, ACP6, ACSF2, ACSF3, ACSL1, ACSL6, ACSM1, ACSM3, ACSS1, ACSS3, ADCK1, ADCK2, ADCK5, ADCY10, ADHFE1, AFG1L, AFG3L2, AGK, AGMAT, AGPAT4, AGPAT5, AHCYL1, AIFM2, AIFM3, AK2, AK3, AK4, AKAP1, AKAP10, AKR7A2, ALAS1, ALDH18A1, ALDH1B1, ALDH1L2, ALDH2, ALDH3A2, ALDH4A1, ALDH5A1, ALDH6A1, ALDH7A1, ALDH9A1, ALKBH1, ALKBH7, AMACR, AMT, ANGEL2, ANTKMT, APEX1, ARF5, ARG2, ARL2, ARMC10, ASPNAT, ATAD1, ATAD3A, ATAD3B, ATP23, ATP5F1A, ATP5F1B, ATP5F1C, ATP5F1D, ATP5F1E, ATP5IF1, ATP5MC1, ATP5MC2, ATP5MC3, ATP5ME, ATP5MF, ATP5MG, ATP5MJ, ATP5MK, ATP5PB, ATP5PD, ATP5PO, ATPAF1, ATPAF2, ATPSCKMT, AUH, AURKAIP1, BAD, BAK1, BAX, BBC3, BCAT2, BCKDHA, BCKDHB, BCKDK, BCL2, BCL2A1, BCL2L1, BCL2L11, BCL2L13, BCL2L2, BCO2, BCS1L, BDH1, BID, BIK, BLOC1S1, BNIP3, BNIP3L, BOK, BOLA1, BOLA3, BPHL, C15orf61, C1QBP, C2orf69, C5orf63, C6orf136, C8orf82, CARS2, CASP3, CASP8, CASP9, CAT, CBR3, CBR4, CCDC127, CCDC90B, CDK5RAP1, CEP89, CHCHD1, CHCHD10, CHCHD2, CHCHD3, CHCHD4, CHCHD5, CHCHD6, CHCHD7, CHDH, CHPT1, CISD1, CKMT2, CLPB, CLPP, CLPX, CLYBL, CMC1, CMC2, CMPK2, COA1, COA3, COA4, COA5, COA6, COA7, COA8, COASY, COMT, COMTD1, COQ10A, COQ10B, COQ2, COQ3, COQ4, COQ5, COQ6, COQ7, COQ8A, COQ8B, COQ9, COX10, COX11, COX14, COX15, COX16, COX17, COX18, COX19, COX20, COX4I1, COX5A, COX6A1, COX6B1, COX6B2, COX6C, COX7A2, COX7A2L, COX8A, COXFA4, CPOX, CPT1A, CPT1B, CPT1C, CPT2, CRAT, CRLS1, CROT, CRY1, CRYZ, CSKMT, CYB5B, CYB5R3, CYC1, CYCS, CYP11A1, CYP24A1, CYP27A1, CYP27B1, D2HGDH, DAP3, DARS2, DBI, DBT, DCAKD, DCXR, DDX28, DECR1, DELE1, DGLUCY, DGUOK, DHODH, DHRS1, DHRS4, DHRS7B, DHTKD1, DHX30, DIABLO, DLAT, DLD, DLST, DMAC1, DMAC2, DMAC2L, DMPK, DNA2, DNAJA3, DNAJC11, DNAJC15, DNAJC19, DNAJC28, DNAJC30, DNAJC4, DNLZ, DNM1L, DTYMK, DUS2, DUT, EARS2, ECH1, ECHDC1, ECHDC2, ECHDC3, ECHS1, ECI1, ECI2, ECSIT, EFHD1, EHHADH, ELAC2, ENDOG, EPHX2, ERAL1, ETFA, ETFB, ETFBKMT, ETFDH, ETFRF1, ETHE1, EXD2, EXOG, FAHD1, FAHD2A, FAM162A, FAM185A, FARS2, FASN, FASTK, FASTKD1, FASTKD2, FASTKD3, FASTKD4, FASTKD5, FBXL4, FDPS, FDX1, FDXR, FECH, FHIT, FIS1, FMC1, FOXRED1, FPGS, FTH1, FXN, GARS1, GATB, GATC, GATD3, GATM, GCAT, GCDH, GDAP1, GFER, GFM1, GFM2, GHITM, GLDC, GLOD4, GLRX2, GLRX5, GLS, GLS2, GLUD1, GLYCTK, GOLPH3, GOT2, GPAM, GPAT2, GPD2, GPT2, GPX1, GPX4, GRHPR, GRPEL1, GRPEL2, GRSF1, GSR, GSTK1, GSTZ1, GTPBP10, GTPBP3, GUF1, GUK1, HADH, HADHA, HADHB, HAGH, HARS2, HDHD3, HDHD5, HEBP1, HEMK1, HIBADH, HIBCH, HIGD1A, HIGD2A, HINT1, HINT2, HINT3, HMGCL, HSCB, HSD17B4, HSD17B8, HSDL1, HSDL2, HSPA9, HSPE1, HTATIP2, HTRA2, IARS2, IBA57, IDE, IDH2, IDH3A, IDH3B, IDI1, IFI27, IMMP2L, IMMT, ISCA1, ISCA2, ISCU, ISOC2, IVD, KARS1, KGD4, KMO, KYAT3, L2HGDH, LACTB, LACTB2, LAP3, LARS2, LDHB, LDHD, LETM2, LETMD1, LIAS, LIG3, LIPT1, LIPT2, LONP1, LRPPRC, LYPLA1, LYPLAL1, LYRM1, LYRM2, LYRM4, LYRM7, LYRM9, MACROD1, MAIP1, MALSU1, MARCHF5, MARS2, MAVS, MCCC1, MCCC2, MCEE, MCL1, MCRIP2, MCU, MCUB, MCUR1, MDH2, ME2, ME3, MECR, METAP1D, METTL15, METTL17, METTL4, METTL5, METTL8, MFF, MFN1, MFN2, MGME1, MGST1, MGST3, MICOS10, MICOS13, MICU1, MICU2, MICU3, MIEF1, MIEF2, MIGA2, MIMS1, MIMS2, MIPEP, MISO1, MIX23, MLYCD, MMAA, MMAB, MMADHC, MMUT, MOCS1, MPC1, MPC2, MPST, MPV17, MPV17L2, MRM2, MRM3, MRPL1, MRPL10, MRPL11, MRPL12, MRPL13, MRPL14, MRPL15, MRPL16, MRPL17, MRPL18, MRPL19, MRPL2, MRPL20, MRPL21, MRPL22, MRPL23, MRPL24, MRPL27, MRPL28, MRPL32, MRPL33, MRPL34, MRPL35, MRPL36, MRPL37, MRPL38, MRPL39, MRPL4, MRPL40, MRPL41, MRPL42, MRPL43, MRPL44, MRPL46, MRPL47, MRPL48, MRPL49, MRPL50, MRPL51, MRPL52, MRPL53, MRPL54, MRPL55, MRPL57, MRPL58, MRPL9, MRPS10, MRPS11, MRPS12, MRPS14, MRPS15, MRPS16, MRPS17, MRPS18A, MRPS18B, MRPS18C, MRPS2, MRPS22, MRPS23, MRPS24, MRPS25, MRPS26, MRPS30, MRPS31, MRPS33, MRPS34, MRPS35, MRPS6, MRPS7, MRPS9, MRRF, MRS2, MSRA, MSRB2, MSRB3, MTARC1, MTARC2, MTCH1, MTCH2, MTERF1, MTERF2, MTERF3, MTERF4, MTFMT, MTFP1, MTFR1, MTFR1L, MTG1, MTG2, MTHFD1L, MTHFD2, MTHFD2L, MTHFS, MTIF2, MTIF3, MTO1, MTPAP, MTRES1, MTRF1, MTRF1L, MTRFR, MTX1, MTX2, MTX3, MUL1, MUTYH, NADK2, NAGS, NARS2, NAXD, NAXE, NBR1, NDUFA10, NDUFA11, NDUFA12, NDUFA13, NDUFA2, NDUFA3, NDUFA5, NDUFA6, NDUFA7, NDUFA8, NDUFA9, NDUFAB1, NDUFAF1, NDUFAF2, NDUFAF3, NDUFAF4, NDUFAF5, NDUFAF6, NDUFAF7, NDUFAF8, NDUFB1, NDUFB10, NDUFB2, NDUFB3, NDUFB5, NDUFB6, NDUFB7, NDUFB8, NDUFB9, NDUFC1, NDUFC2, NDUFS1, NDUFS2, NDUFS4, NDUFS5, NDUFS6, NDUFS7, NDUFS8, NDUFV1, NDUFV2, NDUFV3, NFU1, NGRN, NIF3L1, NIPSNAP1, NIPSNAP2, NIPSNAP3A, NIPSNAP3B, NIT1, NIT2, NLN, NLRX1, NME3, NME4, NME6, NMNAT3, NNT, NOA1, NOCT, NRDC, NSUN2, NSUN3, NSUN4, NT5DC2, NT5DC3, NT5M, NTHL1, NUBPL, NUDT13, NUDT19, NUDT2, NUDT5, NUDT6, NUDT8, NUDT9, OAT, OCIAD1, OCIAD2, OGDH, OGG1, OMA1, OPA1, OPA3, OSBPL1A, OSGEPL1, OXA1L, OXCT1, OXCT2, OXLD1, OXNAD1, OXR1, OXSM, PAICS, PAM16, PANK2, PARK7, PARL, PARS2, PCBD2, PCCA, PCCB, PCK2, PDE12, PDE2A, PDF, PDHB, PDHX, PDK1, PDK2, PDK4, PDP1, PDPR, PDSS1, PDSS2, PET100, PGAM5, PGS1, PHB1, PHYH, PICK1, PIF1, PIGBOS1, PINK1, PISD, PITRM1, PLD6, PLGRKT, PLPBP, PLSCR3, PMAIP1, PMPCA, PMPCB, PNKD, PNPLA8, PNPO, PNPT1, POLB, POLDIP2, POLG, POLG2, POLRMT, PPA2, PPIF, PPM1K, PPOX, PPTC7, PRDX2, PRDX3, PRDX5, PRDX6, PRELID1, PRELID2, PRELID3A, PRELID3B, PREPL, PRIMPOL, PRKACA, PRSS35, PRXL2A, PTCD1, PTCD2, PTCD3, PTGES2, PTGR3, PTPMT1, PTRH2, PUS1, PUSL1, PXMP2, PXMP4, PYCR2, QDPR, QRSL1, QTRT1, RAB24, RAB5IF, RARS2, RBFA, RDH13, RDH14, RECQL4, REXO2, RFK, RHOT1, RHOT2, RIDA, RMDN1, RMDN3, RMND1, RNASEH1, ROMO1, RPIA, RPUSD3, RPUSD4, RSAD1, RTL10, RTN4IP1, SAMM50, SARDH, SARS2, SCO1, SCP2, SDHA, SDHAF1, SDHAF2, SDHAF3, SDHAF4, SDHB, SDHC, SDR39U1, SDSL, SELENOO, SEPTIN4, SERAC1, SERHL2, SETD9, SFXN1, SFXN2, SFXN3, SFXN4, SFXN5, SHMT2, SIRT3, SIRT4, SIRT5, SLC25A1, SLC25A10, SLC25A11, SLC25A12, SLC25A13, SLC25A15, SLC25A16, SLC25A19, SLC25A22, SLC25A23, SLC25A24, SLC25A25, SLC25A26, SLC25A27, SLC25A28, SLC25A29, SLC25A3, SLC25A30, SLC25A32, SLC25A34, SLC25A35, SLC25A36, SLC25A37, SLC25A38, SLC25A39, SLC25A4, SLC25A40, SLC25A41, SLC25A42, SLC25A44, SLC25A45, SLC25A46, SLC25A51, SLC30A9, SLC8B1, SLIRP, SMDT1, SMIM20, SMIM8, SNAP29, SND1, SOD1, SPATA20, SPG7, SPHK2, SPIRE1, SPRYD4, SPTLC2, SQOR, SSBP1, STARD7, STOM, STOML2, STX17, STYXL1, SUCLA2, SUCLG1, SUCLG2, SUGCT, SUOX, SUPV3L1, SURF1, SYNJ2BP, TAMM41, TARS2, TCAIM, TDRKH, TEFM, TFAM, TFB1M, TFB2M, THEM4, THEM5, THG1L, THNSL1, TIMCC, TIMM10, TIMM10B, TIMM13, TIMM17A, TIMM21, TIMM22, TIMM29, TIMM44, TIMM50, TIMM9, TIMMDC1, TK2, TMEM11, TMEM126A, TMEM126B, TMEM143, TMEM14C, TMEM177, TMEM186, TMEM205, TMEM65, TMEM70, TOMM20, TOMM22, TOMM34, TOMM40, TOMM40L, TOMM5, TOMM7, TOMM70, TOP1MT, TOP3A, TRAP1, TRIAP1, TRIT1, TRMT1, TRMT10C, TRMT5, TRMT61B, TRMU, TRNT1, TSFM, TSPO, TST, TSTD1, TTC19, TUFM, TWNK, TXN2, TXNRD1, TXNRD2, UCP2, UCP3, UNG, UQCC1, UQCC2, UQCC3, UQCC4, UQCR10, UQCR11, UQCRB, UQCRC1, UQCRC2, UQCRFS1, UQCRH, UQCRQ, USP30, VARS2, VDAC1, VDAC2, VPS13D, VWA8, WARS2, XPNPEP3, YARS2, YBEY, YME1L1, YRDC
Column: Table1.xlsx-bph_eqtlgen-SMR_analysis_and_colocalization_analysis_for_association_between_mitochondrial_gene_expression_and_BPH_in_eQTLGen

Genes (967): AARS2, AASS, ABAT, ABCB10, ABCB6, ABCB8, ABCD2, ABCD3, ABHD10, ABHD11, ACAA1, ACAA2, ACACB, ACAD10, ACAD8, ACAD9, ACADM, ACADS, ACADSB, ACADVL, ACAT1, ACCS, ACLY, ACO2, ACOT11, ACOT13, ACOT2, ACOT7, ACP6, ACSF2, ACSF3, ACSL1, ACSL6, ACSM1, ACSM3, ACSS1, ACSS3, ADCK1, ADCK2, ADCK5, ADCY10, ADHFE1, AFG1L, AFG3L2, AGK, AGMAT, AGPAT4, AGPAT5, AHCYL1, AIFM2, AIFM3, AK2, AK3, AK4, AKAP1, AKAP10, AKR7A2, ALAS1, ALDH18A1, ALDH1B1, ALDH1L2, ALDH2, ALDH3A2, ALDH4A1, ALDH5A1, ALDH6A1, ALDH7A1, ALDH9A1, ALKBH1, ALKBH7, AMACR, AMT, ANGEL2, ANTKMT, APEX1, ARF5, ARG2, ARL2, ARMC10, ASPNAT, ATAD1, ATAD3A, ATAD3B, ATP23, ATP5F1A, ATP5F1B, ATP5F1C, ATP5F1D, ATP5F1E, ATP5IF1, ATP5MC1, ATP5MC2, ATP5MC3, ATP5ME, ATP5MF, ATP5MG, ATP5MJ, ATP5MK, ATP5PB, ATP5PD, ATP5PO, ATPAF1, ATPAF2, ATPSCKMT, AUH, AURKAIP1, BAD, BAK1, BAX, BBC3, BCAT2, BCKDHA, BCKDHB, BCKDK, BCL2, BCL2A1, BCL2L1, BCL2L11, BCL2L13, BCL2L2, BCO2, BCS1L, BDH1, BID, BIK, BLOC1S1, BNIP3, BNIP3L, BOK, BOLA1, BOLA3, BPHL, C15orf61, C1QBP, C2orf69, C5orf63, C6orf136, C8orf82, CARS2, CASP3, CASP8, CASP9, CAT, CBR3, CBR4, CCDC127, CCDC90B, CDK5RAP1, CEP89, CHCHD1, CHCHD10, CHCHD2, CHCHD3, CHCHD4, CHCHD5, CHCHD6, CHCHD7, CHDH, CHPT1, CISD1, CKMT2, CLPB, CLPP, CLPX, CLYBL, CMC1, CMC2, CMPK2, COA1, COA3, COA4, COA5, COA6, COA7, COA8, COASY, COMT, COMTD1, COQ10A, COQ10B, COQ2, COQ3, COQ4, COQ5, COQ6, COQ7, COQ8A, COQ8B, COQ9, COX10, COX11, COX14, COX15, COX16, COX17, COX18, COX19, COX20, COX4I1, COX5A, COX6A1, COX6B1, COX6B2, COX6C, COX7A2, COX7A2L, COX8A, COXFA4, CPOX, CPT1A, CPT1B, CPT1C, CPT2, CRAT, CRLS1, CROT, CRY1, CRYZ, CSKMT, CYB5B, CYB5R3, CYC1, CYCS, CYP11A1, CYP24A1, CYP27A1, CYP27B1, D2HGDH, DAP3, DARS2, DBI, DBT, DCAKD, DCXR, DDX28, DECR1, DELE1, DGLUCY, DGUOK, DHODH, DHRS1, DHRS4, DHRS7B, DHTKD1, DHX30, DIABLO, DLAT, DLD, DLST, DMAC1, DMAC2, DMAC2L, DMPK, DNA2, DNAJA3, DNAJC11, DNAJC15, DNAJC19, DNAJC28, DNAJC30, DNAJC4, DNLZ, DNM1L, DTYMK, DUS2, DUT, EARS2, ECH1, ECHDC1, ECHDC2, ECHDC3, ECHS1, ECI1, ECI2, ECSIT, EFHD1, EHHADH, ELAC2, ENDOG, EPHX2, ERAL1, ETFA, ETFB, ETFBKMT, ETFDH, ETFRF1, ETHE1, EXD2, EXOG, FAHD1, FAHD2A, FAM162A, FAM185A, FARS2, FASN, FASTK, FASTKD1, FASTKD2, FASTKD3, FASTKD4, FASTKD5, FBXL4, FDPS, FDX1, FDXR, FECH, FHIT, FIS1, FMC1, FOXRED1, FPGS, FTH1, FXN, GARS1, GATB, GATC, GATD3, GATM, GCAT, GCDH, GDAP1, GFER, GFM1, GFM2, GHITM, GLDC, GLOD4, GLRX2, GLRX5, GLS, GLS2, GLUD1, GLYCTK, GOLPH3, GOT2, GPAM, GPAT2, GPD2, GPT2, GPX1, GPX4, GRHPR, GRPEL1, GRPEL2, GRSF1, GSR, GSTK1, GSTZ1, GTPBP10, GTPBP3, GUF1, GUK1, HADH, HADHA, HADHB, HAGH, HARS2, HDHD3, HDHD5, HEBP1, HEMK1, HIBADH, HIBCH, HIGD1A, HIGD2A, HINT1, HINT2, HINT3, HMGCL, HSCB, HSD17B4, HSD17B8, HSDL1, HSDL2, HSPA9, HSPE1, HTATIP2, HTRA2, IARS2, IBA57, IDE, IDH2, IDH3A, IDH3B, IDI1, IFI27, IMMP2L, IMMT, ISCA1, ISCA2, ISCU, ISOC2, IVD, KARS1, KGD4, KMO, KYAT3, L2HGDH, LACTB, LACTB2, LAP3, LARS2, LDHB, LDHD, LETM2, LETMD1, LIAS, LIG3, LIPT1, LIPT2, LONP1, LRPPRC, LYPLA1, LYPLAL1, LYRM1, LYRM2, LYRM4, LYRM7, LYRM9, MACROD1, MAIP1, MALSU1, MARCHF5, MARS2, MAVS, MCCC1, MCCC2, MCEE, MCL1, MCRIP2, MCU, MCUB, MCUR1, MDH2, ME2, ME3, MECR, METAP1D, METTL15, METTL17, METTL4, METTL5, METTL8, MFF, MFN1, MFN2, MGME1, MGST1, MGST3, MICOS10, MICOS13, MICU1, MICU2, MICU3, MIEF1, MIEF2, MIGA2, MIMS1, MIMS2, MIPEP, MISO1, MIX23, MLYCD, MMAA, MMAB, MMADHC, MMUT, MOCS1, MPC1, MPC2, MPST, MPV17, MPV17L2, MRM2, MRM3, MRPL1, MRPL10, MRPL11, MRPL12, MRPL13, MRPL14, MRPL15, MRPL16, MRPL17, MRPL18, MRPL19, MRPL2, MRPL20, MRPL21, MRPL22, MRPL23, MRPL24, MRPL27, MRPL28, MRPL32, MRPL33, MRPL34, MRPL35, MRPL36, MRPL37, MRPL38, MRPL39, MRPL4, MRPL40, MRPL41, MRPL42, MRPL43, MRPL44, MRPL46, MRPL47, MRPL48, MRPL49, MRPL50, MRPL51, MRPL52, MRPL53, MRPL54, MRPL55, MRPL57, MRPL58, MRPL9, MRPS10, MRPS11, MRPS12, MRPS14, MRPS15, MRPS16, MRPS17, MRPS18A, MRPS18B, MRPS18C, MRPS2, MRPS22, MRPS23, MRPS24, MRPS25, MRPS26, MRPS30, MRPS31, MRPS33, MRPS34, MRPS35, MRPS6, MRPS7, MRPS9, MRRF, MRS2, MSRA, MSRB2, MSRB3, MTARC1, MTARC2, MTCH1, MTCH2, MTERF1, MTERF2, MTERF3, MTERF4, MTFMT, MTFP1, MTFR1, MTFR1L, MTG1, MTG2, MTHFD1L, MTHFD2, MTHFD2L, MTHFS, MTIF2, MTIF3, MTO1, MTPAP, MTRES1, MTRF1, MTRF1L, MTRFR, MTX1, MTX2, MTX3, MUL1, MUTYH, NADK2, NAGS, NARS2, NAXD, NAXE, NBR1, NDUFA10, NDUFA11, NDUFA12, NDUFA13, NDUFA2, NDUFA3, NDUFA5, NDUFA6, NDUFA7, NDUFA8, NDUFA9, NDUFAB1, NDUFAF1, NDUFAF2, NDUFAF3, NDUFAF4, NDUFAF5, NDUFAF6, NDUFAF7, NDUFAF8, NDUFB1, NDUFB10, NDUFB2, NDUFB3, NDUFB5, NDUFB6, NDUFB7, NDUFB8, NDUFB9, NDUFC1, NDUFC2, NDUFS1, NDUFS2, NDUFS4, NDUFS5, NDUFS6, NDUFS7, NDUFS8, NDUFV1, NDUFV2, NDUFV3, NFU1, NGRN, NIF3L1, NIPSNAP1, NIPSNAP2, NIPSNAP3A, NIPSNAP3B, NIT1, NIT2, NLN, NLRX1, NME3, NME4, NME6, NMNAT3, NNT, NOA1, NOCT, NRDC, NSUN2, NSUN3, NSUN4, NT5DC2, NT5DC3, NT5M, NTHL1, NUBPL, NUDT13, NUDT19, NUDT2, NUDT5, NUDT6, NUDT8, NUDT9, OAT, OCIAD1, OCIAD2, OGDH, OGG1, OMA1, OPA1, OPA3, OSBPL1A, OSGEPL1, OXA1L, OXCT1, OXCT2, OXLD1, OXNAD1, OXR1, OXSM, PAICS, PAM16, PANK2, PARK7, PARL, PARS2, PCBD2, PCCA, PCCB, PCK2, PDE12, PDE2A, PDF, PDHB, PDHX, PDK1, PDK2, PDK4, PDP1, PDPR, PDSS1, PDSS2, PET100, PGAM5, PGS1, PHB1, PHYH, PICK1, PIF1, PIGBOS1, PINK1, PISD, PITRM1, PLD6, PLGRKT, PLPBP, PLSCR3, PMAIP1, PMPCA, PMPCB, PNKD, PNPLA8, PNPO, PNPT1, POLB, POLDIP2, POLG, POLG2, POLRMT, PPA2, PPIF, PPM1K, PPOX, PPTC7, PRDX2, PRDX3, PRDX5, PRDX6, PRELID1, PRELID2, PRELID3A, PRELID3B, PREPL, PRIMPOL, PRKACA, PRSS35, PRXL2A, PTCD1, PTCD2, PTCD3, PTGES2, PTGR3, PTPMT1, PTRH2, PUS1, PUSL1, PXMP2, PXMP4, PYCR2, QDPR, QRSL1, QTRT1, RAB24, RAB5IF, RARS2, RBFA, RDH13, RDH14, RECQL4, REXO2, RFK, RHOT1, RHOT2, RIDA, RMDN1, RMDN3, RMND1, RNASEH1, ROMO1, RPIA, RPUSD3, RPUSD4, RSAD1, RTL10, RTN4IP1, SAMM50, SARDH, SARS2, SCO1, SCP2, SDHA, SDHAF1, SDHAF2, SDHAF3, SDHAF4, SDHB, SDHC, SDR39U1, SDSL, SELENOO, SEPTIN4, SERAC1, SERHL2, SETD9, SFXN1, SFXN2, SFXN3, SFXN4, SFXN5, SHMT2, SIRT3, SIRT4, SIRT5, SLC25A1, SLC25A10, SLC25A11, SLC25A12, SLC25A13, SLC25A15, SLC25A16, SLC25A19, SLC25A22, SLC25A23, SLC25A24, SLC25A25, SLC25A26, SLC25A27, SLC25A28, SLC25A29, SLC25A3, SLC25A30, SLC25A32, SLC25A34, SLC25A35, SLC25A36, SLC25A37, SLC25A38, SLC25A39, SLC25A4, SLC25A40, SLC25A41, SLC25A42, SLC25A44, SLC25A45, SLC25A46, SLC25A51, SLC30A9, SLC8B1, SLIRP, SMDT1, SMIM20, SMIM8, SNAP29, SND1, SOD1, SOD2, SPATA20, SPG7, SPHK2, SPIRE1, SPRYD4, SPTLC2, SQOR, SSBP1, STARD7, STOM, STOML2, STX17, STYXL1, SUCLA2, SUCLG1, SUCLG2, SUGCT, SUOX, SUPV3L1, SURF1, SYNJ2BP, TAMM41, TARS2, TCAIM, TDRKH, TEFM, TFAM, TFB1M, TFB2M, THEM4, THEM5, THG1L, THNSL1, TIMCC, TIMM10, TIMM10B, TIMM13, TIMM17A, TIMM21, TIMM22, TIMM29, TIMM44, TIMM50, TIMM9, TIMMDC1, TK2, TMEM11, TMEM126A, TMEM126B, TMEM143, TMEM14C, TMEM177, TMEM186, TMEM205, TMEM65, TMEM70, TOMM20, TOMM22, TOMM34, TOMM40, TOMM40L, TOMM5, TOMM7, TOMM70, TOP1MT, TOP3A, TRAP1, TRIAP1, TRIT1, TRMT1, TRMT10C, TRMT5, TRMT61B, TRMU, TRNT1, TSFM, TSPO, TST, TSTD1, TTC19, TUFM, TWNK, TXN2, TXNRD1, TXNRD2, UCP2, UCP3, UNG, UQCC1, UQCC2, UQCC3, UQCC4, UQCR10, UQCR11, UQCRB, UQCRC1, UQCRC2, UQCRFS1, UQCRH, UQCRQ, USP30, VARS2, VDAC1, VDAC2, VPS13D, VWA8, WARS2, XPNPEP3, YARS2, YBEY, YME1L1, YRDC
Column: Table1.xlsx-bph_eqtlgen-Unnamed_3

Genes (587): AASS, ABAT, ABCB8, ABCD3, ABHD10, ABHD11, ACAA2, ACACB, ACAD11, ACAD8, ACAD9, ACADM, ACADS, ACADSB, ACADVL, ACAT1, ACCS, ACOT2, ACOT7, ACP6, ACSF2, ACSF3, ACSL1, ACSL6, ACSM1, ACSS1, ACSS3, ADCK1, ADCK2, ADCK5, ADHFE1, AGK, AGPAT4, AIFM2, AIFM3, AK3, AKAP10, AKR7A2, ALDH18A1, ALDH2, ALDH3A2, ALDH4A1, ALDH5A1, ALDH7A1, ALDH9A1, ALKBH1, ALKBH7, AMACR, AMT, ANGEL2, ANTKMT, ARMC10, ATAD3A, ATAD3B, ATP23, ATP5F1A, ATP5F1C, ATP5F1D, ATP5IF1, ATP5MC1, ATP5MC3, ATP5MJ, ATP5PD, ATP5PO, ATPAF2, ATPSCKMT, AUH, BAK1, BAX, BBC3, BCAT2, BCKDHA, BCKDHB, BCKDK, BCL2L13, BCO2, BDH1, BLOC1S1, BOK, BOLA1, C1QBP, C2orf69, C5orf63, C8orf82, CARS2, CASP3, CASP8, CASP9, CAT, CBR3, CBR4, CCDC127, CHCHD2, CHCHD3, CHCHD5, CHCHD7, CHPT1, CISD1, CLPB, CLPP, CLYBL, COA1, COA5, COA6, COASY, COMT, COMTD1, COQ2, COQ4, COQ5, COQ6, COQ7, COQ8A, COQ8B, COX11, COX14, COX16, COX4I1, COX6B1, COX6B2, COX8A, COXFA4L3, CPT1B, CPT1C, CRAT, CRLS1, CRYZ, CYB5B, CYB5R3, CYP27A1, D2HGDH, DCAKD, DCXR, DECR1, DELE1, DGLUCY, DGUOK, DHRS1, DHRS4, DHTKD1, DLD, DMAC2, DMPK, DNA2, DNAJC15, DNLZ, DUS2, DUT, EARS2, ECH1, ECHDC1, ECHDC2, ECHDC3, ECI1, ECI2, EHHADH, ELAC2, ENDOG, EPHX2, ERAL1, ETFA, ETFB, ETFBKMT, ETFDH, ETFRF1, ETHE1, FAHD1, FAM185A, FARS2, FASN, FASTK, FASTKD1, FASTKD2, FASTKD3, FASTKD4, FBXL4, FDX1, FDXR, FECH, FH, FIS1, FOXRED1, FPGS, GATB, GATC, GATD3, GATM, GCAT, GCDH, GCSH, GFER, GFM1, GHITM, GLDC, GLOD4, GLRX2, GLRX5, GLS, GLUD1, GLYCTK, GOLPH3, GOT2, GPAT2, GPD2, GPX4, GRHPR, GRPEL1, GSTK1, GSTZ1, GTPBP10, GTPBP3, GUF1, HADH, HADHB, HAGH, HDHD3, HDHD5, HEBP1, HEMK1, HIBADH, HIBCH, HIGD1A, HIGD2A, HINT1, HMGCL, HSD17B4, HSD17B8, HSDL1, HSDL2, HTATIP2, HTRA2, IARS2, IBA57, IDH3B, IMMP2L, IMMT, ISCA1, ISCA2, ISCU, IVD, KGD4, KMO, KYAT3, LACTB, LACTB2, LAP3, LARS2, LETMD1, LIAS, LIG3, LIPT1, LONP1, LRPPRC, LYPLAL1, LYRM4, LYRM7, LYRM9, MAIP1, MAVS, MCAT, MCCC1, MCCC2, MCL1, MCUR1, ME2, ME3, MECR, METAP1D, METTL17, METTL4, METTL8, MFF, MFN1, MFN2, MGME1, MGST3, MICOS10, MICU1, MICU2, MIEF2, MIGA2, MIMS2, MLYCD, MMAB, MMUT, MOCS1, MPC1, MPV17L, MPV17L2, MRM2, MRPL1, MRPL10, MRPL12, MRPL14, MRPL15, MRPL18, MRPL19, MRPL20, MRPL21, MRPL23, MRPL28, MRPL3, MRPL30, MRPL34, MRPL35, MRPL36, MRPL38, MRPL39, MRPL4, MRPL40, MRPL41, MRPL42, MRPL43, MRPL44, MRPL48, MRPL50, MRPL51, MRPL52, MRPL54, MRPL57, MRPS10, MRPS15, MRPS16, MRPS26, MRPS6, MRPS7, MRPS9, MRS2, MSRA, MSRB2, MTARC1, MTARC2, MTERF2, MTERF4, MTFMT, MTFP1, MTFR1, MTG1, MTG2, MTHFD2, MTHFS, MTIF2, MTIF3, MTO1, MTPAP, MTRF1, MTRF1L, MTRFR, MTX1, MUL1, MUTYH, NADK2, NAGS, NARS2, NAXD, NAXE, NBR1, NDUFA10, NDUFA11, NDUFA12, NDUFA13, NDUFA2, NDUFA3, NDUFA6, NDUFA7, NDUFA9, NDUFAF1, NDUFAF5, NDUFAF7, NDUFAF8, NDUFB1, NDUFB10, NDUFB2, NDUFB8, NDUFB9, NDUFC2, NDUFS2, NDUFS4, NDUFS5, NDUFS8, NDUFV2, NDUFV3, NEU4, NIPSNAP1, NIPSNAP3A, NIT1, NLN, NME4, NME6, NMNAT3, NNT, NOA1, NOCT, NRDC, NSUN2, NSUN4, NT5DC2, NT5DC3, NT5M, NUDT13, NUDT2, NUDT5, NUDT9, OAT, OCIAD1, OGDH, OGG1, OMA1, OPA1, OPA3, OSGEPL1, OXLD1, OXNAD1, PAM16, PARK7, PARL, PARS2, PCCA, PCCB, PCK2, PDE2A, PDF, PDHB, PDHX, PDK1, PDK2, PDPR, PDSS1, PET100, PGS1, PHYH, PICK1, PIF1, PIGBOS1, PISD, PITRM1, PLD6, PLGRKT, PLPBP, PLSCR3, PMAIP1, PNKD, POLDIP2, POLG2, POLRMT, PPA2, PPIF, PRDX2, PRDX3, PRDX5, PRDX6, PRELID1, PRELID3A, PRKACA, PRORP, PRXL2A, PTGR3, PUSL1, PYCR1, PYCR2, QDPR, QRSL1, RAB24, RBFA, RDH13, RECQL4, RHOT1, RIDA, RMDN1, RMND1, RPIA, RPUSD3, RTL10, RTN4IP1, SAMM50, SARDH, SARS2, SCO1, SCP2, SDHA, SDHAF4, SDHC, SDR39U1, SDSL, SELENOO, SERAC1, SERHL2, SETD9, SFXN1, SFXN2, SFXN3, SFXN4, SIRT3, SIRT4, SLC25A1, SLC25A10, SLC25A11, SLC25A12, SLC25A13, SLC25A16, SLC25A19, SLC25A21, SLC25A23, SLC25A24, SLC25A25, SLC25A26, SLC25A29, SLC25A34, SLC25A35, SLC25A37, SLC25A38, SLC25A39, SLC25A40, SLC25A41, SLC25A45, SLC25A46, SLC25A51, SLC30A9, SLC8B1, SLIRP, SMDT1, SMIM20, SMIM8, SNAP29, SOD1, SPATA20, SPG7, SPHK2, SPIRE1, SPR, SPRYD4, SPTLC2, SQOR, STX17, STYXL1, SUCLG1, SUCLG2, SUOX, SUPV3L1, SURF1, TAMM41, TCAIM, TDRKH, TFAM, THEM4, TIMM10, TIMM10B, TIMM13, TIMM44, TIMMDC1, TK2, TMEM126B, TMEM14C, TMEM186, TMEM205, TMEM65, TOMM34, TOMM40L, TOMM6, TOMM7, TOP1MT, TOP3A, TRAP1, TRIT1, TRMT61B, TRMU, TRNT1, TSPO, TSTD1, TTC19, TUFM, TXN2, TXNRD1, TXNRD2, UCP2, UNG, UQCC1, UQCR10, USP30, VARS2, VDAC2, VWA8, WARS2, XPNPEP3, YBEY, YME1L1, YRDC
Column: Table1.xlsx-bph_gtex_blood-TableS2

Genes (585): AASS, ABAT, ABCB8, ABCD3, ABHD10, ABHD11, ACAA2, ACACB, ACAD11, ACAD8, ACAD9, ACADM, ACADS, ACADSB, ACADVL, ACAT1, ACCS, ACOT2, ACOT7, ACP6, ACSF2, ACSF3, ACSL1, ACSL6, ACSM1, ACSS1, ACSS3, ADCK1, ADCK2, ADCK5, ADHFE1, AGK, AGPAT4, AIFM2, AIFM3, AK3, AKAP10, AKR7A2, ALDH18A1, ALDH2, ALDH3A2, ALDH4A1, ALDH5A1, ALDH7A1, ALDH9A1, ALKBH1, ALKBH7, AMACR, AMT, ANGEL2, ANTKMT, ARMC10, ATAD3A, ATAD3B, ATP23, ATP5F1A, ATP5F1C, ATP5F1D, ATP5IF1, ATP5MC1, ATP5MC3, ATP5MJ, ATP5PD, ATP5PO, ATPAF2, ATPSCKMT, AUH, BAK1, BAX, BBC3, BCAT2, BCKDHA, BCKDHB, BCKDK, BCL2L13, BCO2, BDH1, BLOC1S1, BOK, BOLA1, C1QBP, C2orf69, C5orf63, C8orf82, CARS2, CASP3, CASP8, CASP9, CAT, CBR3, CBR4, CCDC127, CHCHD2, CHCHD3, CHCHD5, CHCHD7, CHPT1, CISD1, CLPB, CLPP, CLYBL, COA1, COA5, COA6, COASY, COMT, COMTD1, COQ2, COQ4, COQ5, COQ6, COQ7, COQ8A, COQ8B, COX11, COX14, COX16, COX4I1, COX6B1, COX6B2, COX8A, COXFA4L3, CPT1B, CPT1C, CRAT, CRLS1, CRYZ, CYB5B, CYB5R3, CYP27A1, D2HGDH, DCAKD, DCXR, DECR1, DELE1, DGLUCY, DGUOK, DHRS1, DHRS4, DHTKD1, DLD, DMAC2, DMPK, DNA2, DNAJC15, DNLZ, DUS2, DUT, EARS2, ECH1, ECHDC1, ECHDC2, ECHDC3, ECI1, ECI2, EHHADH, ELAC2, ENDOG, EPHX2, ERAL1, ETFA, ETFB, ETFBKMT, ETFDH, ETFRF1, ETHE1, FAHD1, FAM185A, FARS2, FASN, FASTK, FASTKD1, FASTKD2, FASTKD3, FASTKD4, FBXL4, FDX1, FDXR, FECH, FH, FIS1, FOXRED1, FPGS, GATB, GATC, GATD3, GATM, GCAT, GCDH, GCSH, GFER, GFM1, GHITM, GLDC, GLOD4, GLRX2, GLRX5, GLS, GLUD1, GLYCTK, GOLPH3, GOT2, GPAT2, GPD2, GPX4, GRHPR, GRPEL1, GSTK1, GSTZ1, GTPBP10, GTPBP3, GUF1, HADH, HADHB, HAGH, HDHD3, HDHD5, HEBP1, HEMK1, HIBADH, HIBCH, HIGD1A, HIGD2A, HINT1, HMGCL, HSD17B4, HSD17B8, HSDL1, HSDL2, HTATIP2, HTRA2, IARS2, IBA57, IDH3B, IMMP2L, IMMT, ISCA1, ISCA2, ISCU, IVD, KGD4, KMO, KYAT3, LACTB, LACTB2, LAP3, LARS2, LETMD1, LIAS, LIG3, LIPT1, LONP1, LRPPRC, LYPLAL1, LYRM4, LYRM7, LYRM9, MAVS, MCAT, MCCC1, MCCC2, MCL1, MCUR1, ME2, ME3, MECR, METAP1D, METTL17, METTL4, METTL8, MFF, MFN1, MFN2, MGME1, MGST3, MICOS10, MICU1, MICU2, MIEF2, MIGA2, MIMS2, MLYCD, MMAB, MMUT, MOCS1, MPC1, MPV17L, MPV17L2, MRM2, MRPL1, MRPL10, MRPL12, MRPL14, MRPL15, MRPL18, MRPL19, MRPL20, MRPL21, MRPL23, MRPL28, MRPL3, MRPL30, MRPL34, MRPL35, MRPL36, MRPL38, MRPL39, MRPL4, MRPL40, MRPL41, MRPL42, MRPL43, MRPL44, MRPL48, MRPL50, MRPL51, MRPL52, MRPL54, MRPL57, MRPS10, MRPS15, MRPS16, MRPS26, MRPS6, MRPS7, MRPS9, MRS2, MSRA, MSRB2, MTARC1, MTARC2, MTERF2, MTERF4, MTFMT, MTFP1, MTFR1, MTG1, MTG2, MTHFD2, MTHFS, MTIF2, MTIF3, MTO1, MTPAP, MTRF1, MTRF1L, MTRFR, MTX1, MUL1, MUTYH, NADK2, NAGS, NARS2, NAXD, NAXE, NBR1, NDUFA10, NDUFA11, NDUFA12, NDUFA13, NDUFA2, NDUFA3, NDUFA6, NDUFA7, NDUFA9, NDUFAF1, NDUFAF5, NDUFAF7, NDUFAF8, NDUFB1, NDUFB10, NDUFB2, NDUFB8, NDUFB9, NDUFC2, NDUFS2, NDUFS4, NDUFS5, NDUFS8, NDUFV2, NDUFV3, NEU4, NIPSNAP1, NIPSNAP3A, NIT1, NLN, NME4, NME6, NMNAT3, NNT, NOA1, NOCT, NRDC, NSUN2, NSUN4, NT5DC2, NT5DC3, NT5M, NUDT13, NUDT2, NUDT5, NUDT9, OAT, OCIAD1, OGDH, OGG1, OMA1, OPA1, OPA3, OSGEPL1, OXLD1, OXNAD1, PAM16, PARK7, PARL, PARS2, PCCA, PCCB, PCK2, PDE2A, PDF, PDHB, PDHX, PDK1, PDK2, PDPR, PDSS1, PET100, PGS1, PHYH, PICK1, PIF1, PISD, PITRM1, PLD6, PLGRKT, PLPBP, PMAIP1, PNKD, POLDIP2, POLG2, POLRMT, PPA2, PPIF, PRDX2, PRDX3, PRDX5, PRDX6, PRELID1, PRELID3A, PRKACA, PRORP, PRXL2A, PTGR3, PUSL1, PYCR1, PYCR2, QDPR, QRSL1, RAB24, RBFA, RDH13, RECQL4, RHOT1, RIDA, RMDN1, RMND1, RPIA, RPUSD3, RTL10, RTN4IP1, SAMM50, SARDH, SARS2, SCO1, SCO2, SCP2, SDHA, SDHAF4, SDHC, SDR39U1, SDSL, SELENOO, SERAC1, SERHL2, SETD9, SFXN1, SFXN2, SFXN3, SFXN4, SIRT3, SIRT4, SLC25A1, SLC25A10, SLC25A11, SLC25A12, SLC25A13, SLC25A16, SLC25A19, SLC25A21, SLC25A23, SLC25A24, SLC25A25, SLC25A26, SLC25A29, SLC25A34, SLC25A35, SLC25A37, SLC25A38, SLC25A39, SLC25A40, SLC25A41, SLC25A45, SLC25A46, SLC25A51, SLC30A9, SLC8B1, SLIRP, SMDT1, SMIM20, SMIM8, SNAP29, SOD1, SPATA20, SPG7, SPHK2, SPIRE1, SPR, SPRYD4, SPTLC2, SQOR, STX17, STYXL1, SUCLG1, SUCLG2, SUOX, SUPV3L1, SURF1, TAMM41, TCAIM, TDRKH, TFAM, THEM4, TIMM10, TIMM10B, TIMM13, TIMM44, TIMMDC1, TK2, TMEM126B, TMEM14C, TMEM186, TMEM205, TMEM65, TOMM34, TOMM40L, TOMM6, TOMM7, TOP1MT, TOP3A, TRAP1, TRIT1, TRMT61B, TRMU, TRNT1, TSPO, TSTD1, TTC19, TUFM, TXN2, TXNRD1, TXNRD2, UCP2, UNG, UQCC1, UQCR10, USP30, VARS2, VDAC2, VWA8, WARS2, XPNPEP3, YBEY, YME1L1, YRDC
Column: Table1.xlsx-bph_gtex_blood-Unnamed_2

Genes (296): AADAT, ABCD3, ABHD10, ABHD11, ACAD11, ACAD9, ACADM, ACADS, ACCS, ACO2, ACOT2, ACP6, ACSF3, ACSM1, ACSM3, ADCK1, ADCK2, ADCY10, ADHFE1, AGK, AGPAT5, AGXT, AKAP10, ALDH1L2, ALDH7A1, ALDH9A1, ALKBH1, AMT, ANGEL2, ARMC10, ATAD3B, ATP23, ATP5IF1, ATP5MC2, ATP5MC3, ATP5MJ, ATPAF2, BAK1, BCKDHA, BCL2L13, BCL2L2, BCO2, BID, BOK, BPHL, C8orf82, CARS2, CASP9, CAT, CBR3, CCDC90B, CEP89, CHDH, CKMT1A, CLPP, CMC1, COA1, COA6, COASY, COQ5, COQ6, COQ7, COX14, COX16, COX19, COX6B1, COX7A2L, COX8A, CPOX, CPT1B, CPT1C, CROT, CRYZ, D2HGDH, DCAKD, DCXR, DHODH, DHRS1, DHRS4, DMPK, DNA2, DNAJC11, DNAJC15, DNLZ, EARS2, ECHDC3, ECI1, EFHD1, EHHADH, ELAC2, EPHX2, ETFDH, ETHE1, EXOG, FAHD1, FASTK, FASTKD1, FASTKD4, FECH, FIS1, FOXRED1, GATC, GATD3, GCDH, GCSH, GFM1, GHITM, GLDC, GLRX5, GPAM, GPAT2, GPX4, GRHPR, GRPEL1, GSTK1, GTPBP10, GUF1, HADHB, HAGH, HDHD3, HIBCH, HSD17B4, HSD17B8, IMMT, IVD, KYAT3, LDHAL6B, LDHB, LDHD, LIG3, LIPT1, LONP1, LRPPRC, LYRM2, LYRM4, LYRM9, MAVS, MFN1, MGME1, MGST3, MIPEP, MIX23, MRM2, MRPL14, MRPL18, MRPL19, MRPL20, MRPL21, MRPL23, MRPL27, MRPL30, MRPL34, MRPL35, MRPL38, MRPL39, MRPL4, MRPL41, MRPL42, MRPL54, MRPL9, MRPS10, MRPS14, MRPS7, MRPS9, MRS2, MTERF4, MTFR1L, MTG1, MTG2, MTHFS, MTIF2, MTIF3, MTO1, MTRES1, MTRF1, MTRF1L, MTX2, MUL1, NAGS, NARS2, NAXE, NDUFA10, NDUFA11, NDUFA3, NDUFA6, NDUFAF1, NDUFAF4, NDUFAF5, NDUFAF8, NDUFB1, NDUFS5, NDUFV1, NDUFV3, NEU4, NIPSNAP1, NIPSNAP2, NIPSNAP3A, NIT1, NIT2, NME4, NME6, NMNAT3, NSUN2, NUDT13, NUDT2, OCIAD1, OGDHL, OMA1, OPA1, OXCT2, OXLD1, PAM16, PARK7, PARS2, PCBD2, PCCB, PDF, PDHB, PDHX, PDK1, PDK2, PHYH, PIGBOS1, PITRM1, PLGRKT, PPA2, PRELID1, PRELID3A, PTCD1, PTRH1, PXMP4, QRSL1, RAB24, RBFA, RDH13, RHOT1, RIDA, RMDN1, RPIA, SAMM50, SARDH, SARS2, SDHC, SDSL, SERHL2, SETD9, SFXN2, SFXN4, SIRT4, SLC25A18, SLC25A23, SLC25A26, SLC25A27, SLC25A34, SLC25A39, SLC25A41, SLC25A44, SLC25A48, SLC25A51, SLC30A9, SMDT1, SMIM20, SMIM8, SNAP29, SPATA20, SPHK2, STX17, STYXL1, SUCLA2, SUCLG2, SUOX, SURF1, SYNJ2BP, TAMM41, TARS2, TDRKH, TFAM, THEM4, TIMM10, TIMM10B, TIMM44, TK2, TMEM126B, TMEM143, TMEM65, TOMM6, TOMM7, TRAP1, TRIT1, TRMT61B, TRNT1, TUFM, VARS2, WARS2, XPNPEP3, YBEY
Column: Table1.xlsx-bph_gtex_prostate-TableS3

Paper: PMC12411192 (part 1 of 4)
